Paper: PMC8460828
Source: Rummagene, which extracts columns of genes from supplementary tables. Genes are given as human symbols even where the study used another organism, and not in the table's order.

Column: 41467_2021_25894_MOESM3_ESM.xlsx-SuppData9-Supplementary_Data_9_The_immune_modulatory_genes_used_in_this_study
Caption: We first analyzed the frequency of 9p2**1**  Supplementary Data 1-21
Genes (28): CCL2, CCL5, CD27, CD276, CD28, CXCL10, CXCL13, CXCL8, CXCL9, ICOS, IL12A, IL15, IL1B, IL2, IL21, IL4, IL6, IL7, NT5E, PVR, TGFB1, TNFRSF4, TNFRSF9, TRAF2, TRAF3, VEGFA, XCL1, XCL2

Column: 41467_2021_25894_MOESM3_ESM.xlsx-SuppData17-Supplementary_Data_17_List_of_immune-related_genes_and_therapeutic_targets
Caption: We first analyzed the frequency of 9p2**1**  Supplementary Data 1-21
Genes (413): ACVRL1, ADAP2, ADGRL4, ADM, ADORA2A, AIF1, ANGPTL4, APLN, ARG1, ARG2, B2M, BANK1, BCL6, BCL6B, BIRC5, BMP6, BTLA, C1QA, C1R, C1S, C2, C3, C3AR1, C4A, C5AR1, C7, CA9, CARM1, CAVIN2, CCDC80, CCL13, CCL16, CCL18, CCL19, CCL2, CCL20, CCL21, CCL22, CCL3, CCL4, CCL5, CCL8, CCR1, CCR2, CCR3, CCR4, CCR5, CCR7, CD14, CD160, CD163, CD19, CD1A, CD1B, CD1E, CD2, CD200, CD200R1, CD22, CD226, CD247, CD27, CD274, CD276, CD28, CD33, CD3D, CD3E, CD3G, CD4, CD40LG, CD44, CD47, CD5, CD55, CD59, CD6, CD68, CD69, CD70, CD79A, CD79B, CD80, CD86, CD8A, CD8B, CD96, CDH5, CDK4, CDK6, CEACAM1, CEACAM3, CEACAM6, CFD, CFH, CFI, CHEK1, CKS2, CLEC10A, CLEC14A, CLEC7A, CLIC2, CNOT4, COG7, COL1A1, COL3A1, COL6A1, COL6A2, CR2, CSF1, CSF1R, CSF2, CSF2RA, CSF3, CSF3R, CST3, CTAG1B, CTLA4, CXCL1, CXCL10, CXCL11, CXCL12, CXCL13, CXCL16, CXCL2, CXCL3, CXCL8, CXCL9, CXCR1, CXCR2, CXCR3, DCN, DDR2, DIPK2B, DNAJC14, ECSCR, EDC3, EDN1, EIF2B4, EMCN, ENPP3, ENTPD1, EOMES, ERO1A, ESAM, FAM124B, FASLG, FCGR1A, FCGR3A, FCGR3B, FCRL2, FGFBP2, FLT3LG, FOS, FOXP3, FPR1, FPR3, FUT4, GATA3, GNLY, GREM1, GZMA, GZMB, HAL, HAVCR1, HAVCR2, HCK, HDAC3, HECW2, HIF1A, HLA-A, HLA-B, HLA-C, HLA-DMA, HLA-DMB, HLA-DOA, HLA-DOB, HLA-DPA1, HLA-DPB1, HLA-DQA1, HLA-DQB1, HLA-DRA, HLA-DRB1, HLA-E, HLA-F, HLA-G, HP1BP3, ICOS, ICOSLG, IDO1, IFNA2, IFNA8, IFNB1, IFNG, IFNGR1, IFNL1, IKZF2, IL10, IL10RA, IL10RB, IL11, IL12A, IL12B, IL12RB1, IL13, IL15, IL16, IL17A, IL17F, IL17RA, IL17RC, IL18, IL19, IL1A, IL1B, IL2, IL20, IL21, IL21R, IL22, IL25, IL26, IL2RA, IL2RB, IL2RG, IL3, IL32, IL33, IL34, IL36A, IL36B, IL36G, IL37, IL38, IL3RA, IL4, IL5, IL6, IL6R, IL7R, IRF3, IRF5, IRF7, IRF8, IRF9, ITGAE, ITGAM, ITGAX, JUN, JUNB, KDR, KIF20A, KIF23, KIR2DL1, KIR2DL3, KIR2DL4, KIR2DS4, KIR3DL1, KIR3DL2, KIR3DS1, KLRB1, KLRC1, KLRC3, KLRC4, KLRD1, KLRG1, KYNU, LAG3, LAIR1, LDHA, LGALS1, LGALS3, LGALS9, LGALS9B, LILRA4, LILRB2, LOX, LRRC32, LST1, LTA, LTB, LYZ, MAL, MEGF9, MIF, MMRN1, MRC1, MS4A1, MS4A7, MSR1, MTOR, MYCT1, NCAM1, NCR1, NDE1, NECTIN2, NKG7, NRP1, NT5E, P4HA2, PAK3, PAX5, PBK, PBX4, PDCD1, PDCD1LG2, PDE5A, PDGFC, PEAR1, PGF, PGK1, PKM, PLOD1, PPBP, PRF1, PRMT1, PRMT2, PRMT3, PRMT5, PRMT6, PRMT7, PRMT8, PRMT9, PTGDR, PVR, PVRIG, RASSF4, ROBO4, RORC, S100A4, S100A8, S100A9, SELL, SGO2, SH2D1A, SH2D1B, SHANK3, SHE, SIGLEC1, SIGLEC10, SIGLEC11, SIGLEC12, SIGLEC14, SIGLEC15, SIGLEC16, SIGLEC5, SIGLEC6, SIGLEC7, SIGLEC8, SIGLEC9, SIRPA, SIRPG, SLAMF1, SLC16A1, SLC1A5, SLC25A37, SLC2A1, SLC2A3, SMAD3, SNAI2, SRSF4, STAT1, STAT3, TAGLN, TAP1, TAP2, TAPBP, TBX21, TCF7, TECPR2, TEK, TGFA, TGFB1, TGFB2, TGFB3, TGFBR1, THEMIS, TIE1, TIGIT, TLE3, TLK2, TMUB2, TNF, TNFRSF10C, TNFRSF12A, TNFRSF18, TNFRSF1B, TNFRSF25, TNFRSF4, TNFRSF9, TNFSF10, TNFSF13B, TNFSF14, TNFSF18, TNFSF4, TNFSF8, TNFSF9, TOP2A, TOX, TOX2, TRAT1, VEGFA, VEGFB, VEGFC, VIM, VSIR, VTCN1, VWF, XCL1, XCL2, ZAP70, ZKSCAN5, ZNF143

Column: 41467_2021_25894_MOESM3_ESM.xlsx-SuppData18-Supplementary_Data_18_DEGs_in_tumors_with_9p21_loss_the_mUC_cohort_Data_from_Mariathasan_et_al_2018_PMID_29443960
Caption: We first analyzed the frequency of 9p2**1**  Supplementary Data 1-21
Genes (79): ANGPTL4, ARG2, BIRC5, CCL18, CCL4, CCL8, CD1A, CD274, CD44, CD47, CD59, CD8A, CDK4, CEACAM1, CFH, CHEK1, CKS2, CSF2RA, CST3, CXCL1, CXCL13, CXCL9, CXCR2, EOMES, ERO1A, FASLG, FUT4, GNLY, GZMB, HIF1A, HLA-DOA, HLA-DOB, IFNA2, IFNG, IL18, IL1A, IL20, IL21, IL33, IL37, IRF7, ITGAE, KIF20A, KIF23, KIR2DL4, KIR3DL1, KIR3DL2, KLRC3, KLRC4, KLRD1, KYNU, LAG3, NCR1, NKG7, NT5E, PAX5, PDCD1, PEAR1, PKM, PRF1, SELL, SIGLEC1, SIGLEC15, SIGLEC8, SLC16A1, SLC2A1, SLC2A3, SMAD3, SNAI2, TAP1, TAP2, TBX21, TGFB1, TNFRSF1B, TNFSF10, TOP2A, TOX, VEGFA, VTCN1

Column: 41467_2021_25894_MOESM3_ESM.xlsx-SuppData20-Unnamed_1
Caption: We first analyzed the frequency of 9p2**1**  Supplementary Data 1-21
Genes (30): CD1A, CD44, CD59, CDK6, CEACAM1, CFH, CXCL1, ERO1A, IDO1, IL1A, IL33, LILRB2, LILRB4, NECTIN2, NT5E, PDE5A, PKM, PRMT1, PRMT8, PVR, PVRIG, SIGLEC15, SIGLEC9, SLC2A1, SMAD3, SNAI2, TGFB1, TNFRSF12A, VEGFA, VTCN1

Column: 41467_2021_25894_MOESM3_ESM.xlsx-SuppData21-Unnamed_6
Caption: We first analyzed the frequency of 9p2**1**  Supplementary Data 1-21
Genes (26): CDKN2A, CDKN2B, DMRTA1, ELAVL2, FOCAD, HACD4, IFNA1, IFNA10, IFNA13, IFNA14, IFNA16, IFNA17, IFNA2, IFNA21, IFNA4, IFNA5, IFNA6, IFNA7, IFNA8, IFNB1, IFNE, IFNW1, IZUMO3, KLHL9, MLLT3, MTAP
